Gene lists read by software from the paper's tables and supplementary files (Rummagene). Names were converted to human gene symbols, whatever the organism studied; row order is not kept.

Genes (6): ITGB7, CD38, ITGA4, CCR9, SELPLG, TGM2
Column: DataSheet1.docx-1-Gene_name

Paper: PMC12540313
